Paper: PMC12885693
Source: Rummagene, which extracts columns of genes from supplementary tables. Genes are given as human symbols even where the study used another organism, and not in the table's order.

Column: medi-105-e47525-s001.xls-Sheet2-eQTL_MR_results
Genes (189): A4GALT ABO ADA2 ADAM10 ADAMTS13 AGER AIF1 ALCAM AMIGO2 ANGPT2 ANXA4 ARL2 ARL3 ATF6 ATOX1 B4GALT1 BMP6 BPHL BPNT2 BTD BTN3A3 C2 CA8 CBL CD163 CD200R1L CD209 CD300LF CD5 CD8A CDC42BPA CDHR1 CKAP2 CLEC12A CLSTN3 COL11A2 COMMD1 CPOX CRISP2 CTSA CTSO CXCL1 DAP DBI DIXDC1 DNAJC18 DOCK9 DUSP6 EBAG9 EDAR ENGASE EPHB1 FAM3D FASLG FGFR4 FHIT FLT4 GALK1 GLIPR2 GM2A GOLM1 GPX7 GRB10 GRB2 GREM2 GRHPR GSN GSTT1 GUK1 GXYLT1 GZMK H1-10 HABP4 HPGD HSPB1 ICAM1 ICAM5 IGFBP7 IL15 IL23R IL2RB IL33R IL6R ITCH JAKMIP3 KL KLRB1 KPNA6 KREMEN1 KYNU LGALS8 LGMN LILRA6 LILRB1 LILRB4 LMAN2 LRPAP1 LST1 LY9 LYPLAL1 LYVE1 LYZ MAP1LC3A MAPRE2 MCEE MLF1 MMAB MSR1 MST1 MUTYH NAGLU NCF2 NDUFAF8 NDUFS4 NEFL NEO1 NET1 NID1 NME1 NT5C2 NT5E NUDT2 NUDT9 NXT1 OLFM1 OXSM PCBD1 PCYOX1 PDHX PDIA4 PF4V1 PGLS PGM2 PLXNC1 PODXL2 POFUT3 POMC POR PRCP PREP PROK2 PRPSAP1 PSAP PTGDS RAB31 RAB6B RIGI RNASE2 RNF150 RRAS2 S100A13 SELPLG SEMA5A SEMA6A SERPINA1 SERPINE2 SEZ6L SFTPD SH3GLB2 SPTLC1 SRI STARD5 STAT3 STAT6 STX2 SUMF1 TBCA TBCE TCN1 TEX29 TGM3 THG1L TIGIT TIMD4 TMX3 TNFAIP6 TP53I3 TPST2 TTN TXNDC15 UBE2B UCHL1 UGDH UNC5B UROD VEGFA VTA1 VWF WARS1

Column: medi-105-e47525-s001.xls-Sheet3-SMR_result
Genes (95): A4GALT ABO ADA2 ADAM10 ADAMTS13 AGER AIF1 ALCAM AMIGO2 ANXA4 ATF6 CA8 CD274 CD300LF CDC42BPA CDHR1 CKAP2 CLEC12A COL11A2 COLGALT1 CRISP2 CTSA DAP DIXDC1 DNAJC18 DOCK9 ENGASE FGFR4 FLT4 GALK1 GM2A GOLM1 GPX7 GRB2 GREM2 GRHPR GSN GXYLT1 HPGD HSPB1 ICAM1 ICAM5 IL15 IL6R KREMEN1 KYNU LGALS8 LILRA6 LILRB1 LILRB4 LMAN2 LRPAP1 LST1 LYZ MAP1LC3A MMAB MSR1 NDUFAF8 NEO1 NID1 NME1 NT5C2 NT5E NUDT2 NUDT9 OLFM1 PCBD1 PF4V1 PGM2 PODXL2 POFUT3 POMC POR PREP PROK2 PSAP PTGDS RNASE2 S100A13 SERPINA1 SERPINE2 SFTPD SPTLC1 STARD5 STX2 SUMF1 TBCA TBCE THSD1 TMX3 TNFAIP6 TP53I3 UGDH UNC5B WARS1
